Source: Rummagene, which extracts columns of genes from supplementary tables. Genes are given as human symbols even where the study used another organism, and not in the table's order.

Genes (13): ARHGEF15, C3, C4A, C5, C7, CENPX, DIO3, F3, F5, F7, F8, MAB21L3, UBA7
Column: 42003_2019_411_MOESM6_ESM.csv--Sci_WellID
Caption: Supplementary Data 4

Paper: PMC6494885
